Paper: PMC6355981
Gene lists read by software from the paper's tables and supplementary files (Rummagene). Names were converted to human gene symbols, whatever the organism studied; row order is not kept.

Column: mBio.02687-18-st004.xlsx-Table_S4-Unnamed_1
Genes (354): SACK1H UGT1A6 CELSR3 AGR2 STON2 PAQR4 KCNS1 HPR FAT2 GABRP DNAI4 PCDHAC1 CDKN1A SAA2 PCDHA1 PCDHA8 CDH12 CRYBG2 SACK1A ENPP4 POLD1 ERP27 ITGB4 PRR11 SYCP2 DUOX2 DKK2 NRARP PKP1 ZNF469 CHN2 FGA PLEK2 SLC26A4 OIP5 HSPA6 SREBF1 FAM3D UGT1A10 DEPTOR RAD51 SOX2 UGT1A8 CDT1 MMP1 CHST6 DDIT4L HSPB1 MFAP3L FCGBP SACK1C PCDHA2 CTTNBP2 SLC5A1 MYH14 UBE2S CDH24 CALML5 KRT5 PAX8 ISG15 CLDN10 CHAF1B IGFL1 WFDC2 SOX15 SLC4A4 HELZ2 ADH7 BAALC CCNF SAPCD2 MTSS1 ANGPTL4 CIMIP1 AKR1C3 CDCA4 FSCN1 BCL2L10 G6PD ASRGL1 LAMB3 UGT1A9 LAMA5 IL19 SLC2A1 UGT1A5 PCDHA9 GLYATL2 DSC3 NDRG4 KRT16 RHOV FOXA1 SACK1D TROAP LCN2 LY6K GFOD1 MS4A1 EPHX3 SAA1 BANK1 STXBP6 TUBB3 SFN GOLGA7B PLXNA1 PDE8B EMCN CARD14 DIRAS2 MCM10 PTGER2 ACOT7 SBSPON JUP GTSE1 KIF12 THSD4 GCNT3 SYT7 PCDHA5 TACR1 BPIFB1 IL20RB COL7A1 MICALL1 PLEKHS1 EPHB3 EXO1 PROM1 KRT17 NECTIN1 OSGIN1 PLCH2 BMP1 DPP4 UBE2C PCDHA6 PFKFB4 JUN ARSI NOTCH3 CSPG4 GPRIN1 C1QTNF7 RECQL4 SUSD4 PCSK9 TSPAN8 CA9 AURKB MS4A8 PCDHA11 SMTN TP63 PAK6 HOXD11 PCDHA10 BCL2L15 ALOX15B PCDHA7 CA8 SLC5A5 KLC3 HNMT CDH3 TRIM29 CASP14 SAMD1 PCDHA3 SEMA3F FDXR CDKN2A MST1R GDA SACK1F MCM5 UHRF1 SPINK7 SDC1 CRISP3 PPP1R9A S100A7 CDC45 RNASEH2A RYR1 SCD JCHAIN DACH1 AKAP19 CIMAP3 NTRK2 SLCO4A1 SLC6A8 ORC1 FOSB CCNB2 TMEM139 AHNAK2 SERPINB5 E2F7 SLC14A1 MSX1 TNS4 CDKN2B CYP2S1 FOXA3 CFTR UPP1 RAPGEFL1 CYP27C1 INHBA RANGAP1 SACK1G COMP OVOL1 TMEM54 IER5 IQGAP3 ESPL1 MPPED2 FOXM1 ENPP5 CBX2 PPP1R14C IGSF9 GRB7 PLEKHG4 PKMYT1 SPHK1 ZNF671 KLHL14 ADGRF4 TONSL NDNF CEP170B CRYM ANLN HPSE2 TMEM132C CDC20 PHLDA2 GPX2 ITGA3 B3GNT8 KRT14 AKR1C2 ITGB6 SCGB2A2 UGT1A3 BRME1 CLDN1 SEMA4B ARHGEF4 C16orf89 ALDH3A1 PCDHA4 FGFR3 TYMP COXFA4L2 PLK1 GINS2 MAP7D1 SLC5A8 LDLRAD1 SULT1C4 PDGFD AKR1C1 FOXE1 FOSL1 GATA3 EFNB1 KIFC1 SLC6A20 ADSS1 APOD E2F1 EPPK1 CDC42EP1 MIA EIF4EBP1 PIGR CXCL5 PITX1 SEC14L2 CDCA5 TNK2 BIRC5 UGT1A7 KIF2C TRIM7 MCM2 CLIC5 S1PR5 IDO1 TRIB3 UBXN10 CD70 NGB MMP28 GPC1 UGT1A4 ABCG2 BNC1 SLC34A2 CPED1 SAA4 WNT7B GSDMC MT1X FGB ZG16B PTHLH FGF11 PACSIN3 PRODH SKA1 GRHL3 MELTF UGT1A1 P3H2 SLC44A4 LTF TK1 PLAU SMC1B UCHL1 NXPH4 MMP13 ASF1B PCDHA12 CHTF18 TPX2 MYBL2 PCDHA13 MMP3 APOC1 ATP1A2 TNNT1 JPH3 HR SERPINE1 LMNB2 SLPI SRRM3 NDRG1 COL5A3 GJB3 PPP1R13L PODXL2 MROH6 TYRO3

Column: mBio.02687-18-st005.xlsx-Sheet1-Unnamed_1; mBio.02687-18-st005.xlsx-Sheet1-Unnamed_5
Genes (26): ASF1B HSPB1 ELAVL2 IQGAP3 PTBP1 CDT1 CELSR3 PROM1 NOVA1 CXCL5 AKR1C2 ASRGL1 SLPI KRT14 MSX1 SDC1 GRB7 KHSRP FGFR3 CLDN10 SEMA3F RNASEH2A CDKN2A APOD LY6K SACK1A

Column: mBio.02687-18-st006.xls-Table_S6_xls-Unnamed_1
Genes (1814): FOXE1 INA ZDHHC12 HTRA3 SLC7A5 PCSK9 RIC3 TYMP TMEM79 C1QTNF7 IL1RAP JAZF1 ACAD8 ZNF219 UCN2 EHBP1L1 ANKLE2 RACGAP1 KALRN PHOSPHO2 PLA2G15 LRRN1 DTYMK SLC4A2 C1QTNF6 BCL2L10 PREX2 TP63 MAFK MAP10 PIP5K1B DIRAS2 CCM2 PCCA SRD5A1 ST6GALNAC3 FBXO45 NHSL3 JUNB LRRC8E HSPA1B UGT1A6 DNM3 AOX1 ENO2 ATP1B3 CLDN10 MOAP1 OSR1 PODXL DLGAP5 TRDMT1 VEPH1 ATAD3B TUBA1C PRR11 E2F7 PRC1 ZNF488 LTF CCDC86 NECTIN4 HR MAFB ENPP5 CCL3 ACTN1 DTL SGO1 DUSP4 EFNA1 TCL1A CDH3 ANGPTL4 CENPP BBOF1 PRCC PCNA TOR4A RPL10A SDS SPAG5 EDA2R KIF22 FMO2 P2RY1 MYCL AUNIP SLC4A8 WNT7B TRPV3 KRT7 FOSL1 PIAS4 TRIM7 NEIL3 PNKD ZNF598 ARHGAP11A CHIC1 RPS25 ADCY1 CDC45 GPM6B GPRASP1 REEP4 MCOLN3 PAX8 TOX3 DDX54 LIMK1 KIF20A FLRT3 GGH EPHB3 H4C14 PRODH NBEAL2 POLR1G NR2F6 CPD FAM107A ADAM15 C1QB PTHLH RHEX LYSMD3 PLIN3 TUBG1 MYO10 HSPB1 N4BP3 SRC CHN2 IFIT1 PLEKHG7 RNF212 MTCL3 APOE LUM ATAD3A PPFIA3 LRR1 TBC1D10A NRM ZFP28 PCDHA2 ZNF773 ADA SLC68A1 PLCB3 STON2 FLYWCH1 GJB4 SULT1C4 CAD HOXA9 CLCN2 COL7A1 CLDN3 DNMT3B IMPA2 KLHL21 SLIT2 LYPD5 CLGN ANXA8L1 PTPRN2 MYRIP SACK1H ULK1 EDNRA KLHDC8B RSAD2 NSD2 RBM43 CAMSAP1 SERPINE1 ITGA5 RPS27 IRF7 IRF5 ITGA8 FANCE RTKN2 ATAD5 IL19 PLEKHS1 RPL30 SBSPON DNMT1 AP2M1 SKA3 TRIM11 ERP27 RNF125 LMNA PID1 ZNF439 MELTF CDKN2D PRKAR2B TYRO3 AGR2 PLD2 ACADL NR5A2 SOX2 NT5DC2 ZNF418 CARF UNC5B STAP2 CRYBG2 NUPR1 IRAG2 FOXA3 NHSL1 KHK TMEM220 FEN1 DBNDD1 JOSD2 ARHGEF19 DNAJC5 GUCY1A1 ZNF844 PCDHA8 HUNK NUDT10 DYNC2LI1 UGT1A9 MYO9B CKMT1A GCNT3 ADAM28 NDNF ST6GALNAC2 TMC6 DIAPH3 PRICKLE3 SLC15A3 CHMP1A RIMS3 RGS13 FLCN CCNF SIRT7 ADGRF4 RHBDL3 GINS2 RIPK4 CENPH FLNB SLCO4A1 IL1R1 MCM7 MTSS1 FGD1 KATNB1 AGO2 TMEM44 TCEAL1 TEAD3 PRKG1 SPINK7 S1PR5 ABCA9 CFTR RPS3A KLHDC1 PTK7 CFHR3 CDK5R1 SPA17 RNF168 NMB DOHH IGFL1 REV3L SLPI AKR1C4 MELK ABCC1 PROM1 PITX1 IRX2 CENPI CHCHD6 LDLRAP1 ITGB4 NCAPG NPNT ZNF222 MPPED2 SLC16A1 CDC25A SCNN1G TNFRSF19 CSRNP3 SIK1 JAG2 CDKN1A EFHC2 DKK2 NMNAT2 IRX4 PKMYT1 PITPNM1 LAD1 RPS6KA6 TRIM16 CCDC85C FSCN1 RUNX1T1 UPP1 UGT1A1 AMT AKAP19 RGS5 LSR FBXO41 NOC4L PPP4C STXBP2 ABHD8 CHCHD7 BCL2L15 COXFA4L2 ARSI SAMD4B ELN ZFP64 FRZB CNTN3 DEFB4A MT1X RABEP2 ZFP82 MST1R SMCO3 C19orf47 BRI3BP KPNA2 HPR ZNF540 ETV1 NCAPH GPRIN1 KCTD11 KPNA5 PCDHA9 TDRP SYTL3 TSPAN12 ASPM KEAP1 ZNF880 ABCF3 ST6GALNAC1 NFKBIB RHBDF2 RFTN2 ZWINT MBIP CDC42EP1 ETFB AMIGO3 NEURL1 MICALL2 STMN1 TMX4 TKT CDK1 SMTN CRBN CYP2S1 SLC35E4 HOXB9 ZNF836 CA9 HLF FAM110A SCRIB SHKBP1 NCLN PPP1R37 NDUFAF4 APCDD1 NTM NDRG4 MCM4 MBD3 ASPN HS6ST3 GATAD2A KLHL35 ZNF493 EFNB1 NSUN5 TNS4 ACOT11 GTF2IRD1 CASZ1 PLAG1 KCNS1 RUMY2 ZNF776 PCDHB9 NPL C6orf132 JARID2 TREM2 IL33 ABCD2 MMRN1 ARMCX2 B3GNT8 EVPL DVL3 HOXD10 NPLOC4 EFS COL5A3 DVL1 NUP188 THSD7A SLC27A4 TPT1 CAPN13 ZNF43 GAS2L1 FERMT1 STK32B ACY3 NOVA1 BMAL2 RCCD1 HSPA6 RAPGEFL1 FCGBP SORBS2 UNC13D RUSC1 FCRLA RNF128 DAPK3 TOMM40 CD82 ELMO3 LYPD1 GOLGA7B LIMK2 ZNF549 GLDN AURKA TMC7 HCFC1 DUOXA1 TINAGL1 RAB40C FURIN CFHR1 HELZ2 SLC5A8 GRIN2D PKP3 DONSON TRIP13 PLCH2 KCTD5 NOTCH1 PKP1 RBP1 ZNF626 LRRC8A CIMAP1B TMEM192 HSF1 CYP4V2 DDR1 RPL23 TACSTD2 ZNF583 ILRUN MYO19 CDKN2A KLHDC7B CCDC150 INKA1 WDR19 FMO5 ESR1 GMEB2 NSA2 DRAP1 IRX5 SLAIN1 ASB2 HMOX1 PIWIL4 CACNB3 CD109 ZNF132 TTK TBC1D2 EFHD2 SPSB1 ABCA12 MAP9 CASP14 WFDC2 TMEM63B PLCXD1 SUSD4 HK2 GPR183 ZBTB10 SLC66A1 LIPT1 GAA GMNN ARHGAP11B UBE2C CHAF1A RGS12 GSS TMEM50B IER5 PTBP1 CLMN ANKRD9 MAP7D1 CHST2 FZD3 PLCD3 FOXM1 RFC4 JPH3 PROM2 NOTCH3 TTYH3 CC2D1A CDCA8 KCTD15 PPP1R9B PHLDB3 SYCP2 ZNF737 HMGA1 HS3ST3A1 QSOX1 CALML5 CDCP1 CCDC69 BDH1 ABCC5 VARS2 POLQ TRIB3 MAOB ZDHHC15 FOXP4 PLEKHG6 PAQR4 CKS2 NR3C2 NEK2 C1QA ACSS3 CENPN DTWD2 KBTBD12 TEAD4 UGT1A8 SLC27A6 METRNL RENBP HPS3 KCNG1 KIF14 SFXN5 CR1 TRAM1L1 RBBP8NL F12 PEX14 PFKP DGKQ CCNB2 PPP1R9A RORB VASP TRAF7 MAFG RHOV ACOT7 ADISSP TRAIP FOXA1 HBA2 ACD GPR87 PPP1R13L SLC2A13 KHSRP RELN SFN MKNK2 LY96 SH3BGRL2 NAGS CENPM TPRA1 FGF9 DPP9 MEF2C PCDHAC1 MIA JUP WDR76 KRT14 DYNC2I2 CHAF1B SLC2A1 GLYATL2 ANXA8 CGNL1 KLC2 MED15 PRIMA1 MID1IP1 MMP12 HRAS ALDH16A1 ACKR3 PRKCZ ZNF709 GALNT14 ATXN7L1 CAPG GLI3 TMEM132C TCTN1 ADSS1 HPGDS ZNF701 CD68 GALNS ARHGAP23 ENTPD8 THSD4 TCN1 EPHX3 KLRB1 PLK1 NXPH4 ARMC5 MYC DAZAP1 DEFB1 DRC3 RAD51 EPHA2 UCK2 CRABP2 COL1A1 COL4A2 FCRL3 SEMA3F SIX2 NACC1 SLC6A20 RNF19B RUNDC3B EPHA7 CDKN2B PPP6R1 FAM131A IPCEF1 LDLR GPC1 CNOT12 PPARD ANLN OSCP1 FANCC MNMIP1 SEC11C AKR1C3 SSBP2 TRPV4 LAMA5 TACR1 KRT17 WDR62 MFSD2A NHERF1 PCDHA10 CCPG1 ZNF763 ZNF718 AGRN DDX11 EHD4 TPRN LY6K TPX2 MAP3K10 RXRA NLGN4X NPY1R SMARCA4 ZNF772 BORCS7 GABRE RPL26 SLC44A4 THEM6 HGS PAFAH1B3 STRIP2 ITIH5 RELB SEMA7A ANKRD42 ACTN4 HROB TMEM156 PLEKHM2 WNT5B SAA4 NAP1L2 ZKSCAN7 PCDHA3 TSPAN8 SDC1 IGSF3 MFAP3L GTSE1 ICA1 MYBL2 BICD2 C2CD4B DSN1 LAMB3 CHTF18 MRPL33 CHST6 ABCD1 SBNO2 CFAP300 MAPK13 PCDHA12 BPIFB1 FBXL19 SPC24 KIF4A AURKB CREBRF ZIK1 PHGDH TYMS CNTROB ADAMTS7 TACC3 TRAF4 TNK2 ZNF354C PARD6G SH3GL1 ALDH3A1 SLC38A5 ZNF653 IRAK1 VAV2 E2F5 ZDHHC18 BHLHE40 KCNMA1 GPX2 TTC22 EXO1 ANKRD13D ANO5 PGCKA1 CACNA1D DUSP7 TONSL GIPC1 HDX FBXO6 SCARB1 CDCA5 HOMER3 NPHP1 TLR10 ZNF582 GFOD1 ZNF347 KIF23 NME5 ALDOA ZNF91 RARG CPA4 ELAVL2 BMP2 ZNF211 RIBC2 BRCA1 CYP27B1 NRXN3 ZNF628 PKN3 TCF19 TMEM106B NUP210 PLAU MYH14 EDN2 ADRM1 DHX37 DCN KRT76 TMEM100 CKS1B KRT5 MANEAL TTLL12 TICRR TMEM201 TFEB HOXA5 SSH3 ZNF25 RECQL4 ANO9 C16orf54 KIAA0408 MAP3K9 MINK1 TMCC2 HPSE2 SNCAIP CCNG1 ZNF433 RAC3 SLC3A2 DRC11 BHLHE41 ZC3H3 MCM5 PCDHA7 ZC4H2 ESRP2 NOSTRIN CENPO CCNB1 STRN4 KMT5A BCL9L ATP2B2 PLXNA3 BBIP1 GUCY1A2 NUMBL LLGL1 MYH9 TGFBI ZNF385A EDARADD NDRG1 CCT6B MITF PTPRH MGAT3 RPS12 RHOD SIX1 RAD23A MUC20 GPSM2 DCLRE1B SLC11A2 ADRA2A GKAP1 GINS3 PRUNE2 GALNT2 PCDH18 GIMAP2 GRIK2 ADAMTS15 IQCK BOP1 RUMY1 LAGE3 CCNE1 FAT2 ZNF615 RRP9 MSRB1 NEGR1 PPP1R14C FCRL2 DORIP1 ADAMTS2 ASF1B PCDH19 B3GNT5 OIP5 HOXA7 EPHA3 ZNF441 TSPAN15 SPEF2 KIFC1 MCM2 PLXNA2 PACSIN3 C1orf74 ALKBH6 PHRF1 NECTIN1 GRB7 E2F1 TIMELESS MYORG PKD1L2 PSRC1 FDXR UBALD2 CIC TMEM132A PRSS8 IRAK3 EFNA3 SLC14A1 SPATA6 PCDHA4 EIF4EBP1 AGTRAP ZNF254 SPEG SLC34A2 CIT NUP62 HPDL CD28 PAM TRIM2 MTURN CCDC124 PRKX DOT1L TMEM250 GPC3 IL12RB2 WRAP53 SKA1 CFAP68 TMEM54 DDIT4 PNPLA6 PML NUDT1 MTSS2 CX3CR1 LRRC31 DPP6 DNAI4 MAP2K6 NUF2 NCOR2 FRMD8 TROAP PPP2R5B ANKRD13B REXO1 PCDHA5 NNMT NUCB2 PLXNB1 DEPTOR RRAD DEPDC1 LMNB2 SPHK1 FOXN1 ECE1 GTF2IRD2 UCHL1 CFI CDKN3 CELSR3 BIRC3 RUBCN ABCA6 TUBA4A BICD1 PCDHA11 IKBKG STX18 LARGE2 RESF1 APOC1 CSPG4 RPL34 ALS2CL UHRF1 PSMD2 SMC1B ARL1 CDC25B KIF4B SNURF CKMT1B PCK2 CENPF AJUBA RRP1 STXBP6 VDR MMP14 SKP2 PIMREG ZNF568 CENPK TRIM29 FGB OMD LIFR ZNF658 CDIP1 ORC1 DNAH7 MEX3D TSGA10 AMDHD2 TUBB6 RPS6 RUVBL1 UBE2S PLEKHG5 DNAJB1 IDH2 TMEM160 TACC2 ATM ZNF69 BMP8B VEGFA ARHGEF4 TMEM63C CYP4F12 SLC5A1 REPS2 CCDC60 BANK1 EPN1 H4C15 RXFP1 P4HA2 SACK1B CDKL1 IFT74 S100A7 ZFP14 ATP13A2 XXYLT1 SCO2 OVOL1 MRGBP SREBF1 ADGRG6 USP51 EIF2B5 MDFI SSPN GSDMC TNFSF9 TCF3 ITPKC NFE2 VSIG2 KDF1 MKI67 CLDN23 MLLT11 PLEKHB1 MAGI2 NRIP3 PELP1 PPFIA4 SACK1G KLHL14 RIMKLB DNMT3A SH3BP5L SACK1F PXDC1 SAA1 MYEF2 MYLIP PSMD3 CFB GDA MMP28 GRIA2 KLF15 SLC35A1 DDO TEDC2 RIN3 KIT CASD1 RMI2 INTS1 TNFRSF12A RNASEH2A DCAF15 IDO1 BTLA EMCN COLGALT1 GNA15 PDLIM7 EFNA4 FASN ASRGL1 HLA-DMB BRD9 E2F2 DQX1 EEF1B2 ZNF14 ATP1A2 ADH7 LEPR PCYT2 ZNF154 SEC14L2 PRSS22 PLEK2 ACSL4 DNAJC15 KCNC4 UGT1A7 CARD10 AP2A1 SLC6A9 SCN9A TMEM139 RIPOR2 ZNF596 MRC2 CLSPN RNF213 HJURP ZNF208 MOCOS FAXDC2 HS6ST2 COMMD4 PDGFD MVK TNK1 RCC2 SACK1C SDCBP2 RPS6KA4 ZG16B PTPRT NTRK2 HLA-DOB ANG CENPB POC1A RPS5 UGT1A5 MIB2 RGS7BP XBP1 MORN4 KRT80 ARHGEF38 STK33 SPNS1 PTGFRN TAGLN2 SORL1 BIRC5 SLX4 PFKFB4 BRME1 MAPK8IP2 GJB3 ALG3 ENTREP3 RANGAP1 ZNF470 FAM13C ZMYND19 BEX5 AKR1C1 SAA2 IGSF9 BAALC POLD2 HES4 TCOF1 FRMD6 RELL2 SLC2A9 TET3 SUN2 NUSAP1 DSCC1 CRB3 AHNAK2 NCS1 ZBTB7B SLC35G2 ACOX2 ADGRG1 C4BPB KPTN CFAP43 MS4A1 SLC26A4 GABRP CDKN2C ZNF85 CLIC5 ZBED8L CYYR1 ICAM1 SMIM14 KIF2C NETO2 TGFB1 PTGER2 PHLDA2 HSD17B2 GINS1 CDH24 NRARP CCL28 MARK2 DNAJC9 ITM2A PLCL2 DST PDE3B ESRRG COL17A1 TOMM7 ECM2 SBF1 AZGP1 LDLRAD1 H2AC25 CES2 ESS2 SHISA5 RNF150 AFF3 KBTBD11 FBXO27 FUT4 GRHL3 CDT1 PEG10 CLEC1A LCN2 DRC8 ZNF256 UPRT LAMC2 CRYM MROH1 CDCA4 GAL3ST4 EPPK1 CLEC4E ECE2 PARM1 FZR1 CERT1 CCDC170 NCKIPSD ZNF662 SEMA4B ABRAXAS1 CLCN7 FGF13 VIPR2 BMP1 ZNF671 ARHGAP22 CEP112 SLC39A8 PCDHA1 IL18R1 GPR68 TELO2 ORC6 SNX8 ZNF608 DHCR24 POLG SPINDOC CDC7 IL5RA CDC20 TRIQK PIEZO2 INHBA ENPP3 DDIT4L HSPA1A FCER1A DCDC2 TSEN54 PHLDA3 SYNGR3 COG4 MEOX2 GTF3C5 IGIP TUBB2A UBXN10 INF2 UGT2B7 CAPS SAC3D1 KCP MPV17L RNF126 BRIP1 CBX2 LIG1 GTF2IRD2B TIPE1 SCNN1B ZNF415 MMP7 KIFC3 SOX15 CD302 DACH1 PLXNB3 ABCG2 TEDC1 TNIP3 NGB JMJD7-PLA2G4B SAMD1 ALOX15B BNC1 CCNE2 IRF6 G6PD BEX4 RRM2 XRCC3 RAD54L MEAK7 SNTA1 DPP4 REL RAP2B SLC5A6 LSS RSPH4A NAV1 CSK DNAJB9 ECI2 ZNF253 SDC4 MMP13 ZNF586 SLC6A8 ZNF426 H2AX FBXL18 DOK6 GZMK KLF16 CXCL5 CEBPA SH3BP1 ZSWIM4 ITGB6 C3 ZNF687 KL PNMA2 ZNF681 CDH6 UGT1A3 TP73 PIGR RPS13 DBN1 ALYREF PITPNM3 ITGA3 CD276 IGSF8 PTPRF TNNT1 RPL31 MYO7A TUBB3 ARFGEF3 ABCB9 SPATA18 AMY2B PVR SRRM3 PPP2R3B BKGD ZNF107 ENO1 GFRA1 VTCN1 CCDC186 JAG1 CDCA3 SLC40A1 PODXL2 SLC38A12 KRT16 HTR2B ZNF710 DGKA GIMAP7 CIMIP1 PIGH DNAJB2 ZNF668 ZNF469 EPHB2 HK1 ZNF790 P2RY14 FANCA POLK CDCA2 PAK6 MMP1 LRMDA ETS2 PCDHA6 MFN2 TOM1L2 DMRTA1 FLNA SMAD9 CMIP ZNF569 POLD1 FOXK1 CADM4 CRYZ FAM43A JUN IL4R NCAPH2 SLC46A3 CENPW FAM3D PLS1 HLA-F RPL37A ZSCAN12 RDH16 FOLH1 GRN EVI5L ZNF215 NCK2 TRIM47 NRN1 ENPP4 TBC1D10B C7 MICU3 DHCR7 SLC20A2 FGA LRFN4 INAVA KLC3 SLC5A5 OSGIN1 MSX1 HSD17B1 FBLIM1 CFH WNT3 UBE2T ABCA10 EBP CAPN1 CAPN15 RPP25 ZNF675 NECTIN3 SNTN KIF12 RABGGTA PCLAF PCDH20 CTPS1 MMP3 TMEM51 MGAT4B SMG5 SLC26A6 PDE3A CPED1 MROH6 PIR OLFML2A TRIM31 RBCK1 MS4A2 GBP5 ID4 ZNF181 ESPL1 GAREM2 SCAF1 GRAMD4 CHRNA5 HAPLN3 ZNF595 ZNF285 SRM SERPINB5 FMN1 SEMA3E CFAP91 SULF2 PGD INCENP FANCG HAUS5 AR KLHL13 TFAP2A TRAT1 MYCT1 GDF15 SLC15A2 PIEZO1 ZNF367 PAK4 ABCB1 IQGAP3 TCEAL7 UGT1A10 CCDC28B PHLPP1 FLAD1 SCGB2A2 PDE5A SPRY3 ADM PLA2G3 AMN1 EPS8L2 NPC1 ALDH3B2 PRAG1 SOX21 TLCD3A STAP1 SHROOM2 HAUS8 UGT1A4 ZNF667 SOBP ZSCAN18 PIDD1 LOXL2 CYP4F3 SPTBN5 C1orf35 ZNF135 FGF11 CIMAP3 COL8A2 CELSR2 ZNF594 ABCB6 RBP5 YEATS2 TICAM1 CLSTN1 SAPCD2 POLA2 SYMPK LDB2 SLC1A2 HABP2 RAD9A SLC16A12 RYR1 ZNF577 FGFR3 PCBP4 CCHCR1 ARL15 ZFR2 C1QC NQO1 SLC16A4 MIIP ATG9A EEF1A1 SPIB C16orf89 ST8SIA1 CEP72 H1-10 TUBB2B AMPD1 PDLIM4 JCHAIN CEP170B CARD14 KMT5C SUV39H1 HSD17B11 RNF180 WNT2B RTN4R PEDS1 PMVK SACK1A HNMT LYRM1 FSD1L ANKRD18B PLEKHG4 AMY2A PLP2 NT5E POLI NXN MAP1S IL20RB RABL6 CXCL3 MAPKBP1 MAP4K2 FAM20C JPT1 TMEM41A SACK1D ZNF229 ACSM3 STIL CDH12 TPK1 MICALL1 TMEM158 THOP1 OSBP2 RPL39L HILPDA CDC42BPG IQGAP2 FBXO16 ZNF334 TK1 ITPR3 DTWD1 HOXD11 SRF NDUFS6 COMP ZNF704 KRT79 MFAP2 CABLES2 SNRPB HAS3 CADPS2 CDC25C RNASE4 SLC10A3 SIGLEC1 GATA3 SLC9A1 CDK2 PLEC SLC4A4 PTTG1 SLC37A2 HIP1R PCDHA13 TAFA2 ZNF506 CLDN1 FAM216B FOXRED2 MAP6 HS6ST1 SYT7 NEURL1B ADGRB2 P3H2 AKR1C2 POLE EMB EBF1 MCM10 ARHGEF18 AKR1B1 CTTNBP2 TMEM47 COL5A1 ACAP3 TUFT1 DCTPP1 CXCL11 CDR2L SPATA7 NELFB ZNF205 RAB36 FAM229B PLEKHH3 ARHGEF16 KIF18B GPRC5A ALDH4A1 DSC3 SPINT1 GLRX CCR2 ISG15 EPN3 THOC6 IFI27 DUOX2 CFL2 PCDHAC2 CCDC61 ZNF134 SCD PLA2G4F ZFPM1 ZNF214 CD70 KIF3C PIF1 HES1 FBF1 CYP27C1 HSPG2 RUMY4 RPS23 PITPNM2 FOSB ETFRF1 PLEKHN1 PLXNA1 VNN2 RFC2 CENPA MAP3K6 GPR160 MOXD1 HCN3 SLCO2A1 APOD RTN2 NCMAP MS4A8 CELSR1 WDHD1 SYNPO2 PTCH1 MCTP2 LRCH2 SQLE TOP2A MT2A BUB1B CGAS ZNF816 MACROD2 CA8 GIT1 PDE8B ZNF502 SLC1A5 BAK1 IL32 PSMC3IP NR2F2 KCNJ15 CRISP3 EIF4G1 ST14 HSD3B7 GLCCI1

Column: mBio.02687-18-st002.xls-Table_S2_xls-Unnamed_1
Genes (965): FGF11 OSGIN1 UGT1A1 KLHDC7A SLC5A1 TMEM260 SLC46A3 DGCR6 LSAMP KLK8 KRT6C DCXR CD70 SCNN1G PHLDA3 DIRAS2 SACK1F IL19 PNMA8A INF2 RDH13 SLC16A1 ITGA3 MBOAT7 LYPD3 KRT1 GJB5 MIIP FOXH1 DSP CIB1 DACH1 BIRC5 CDC45 SAA1 APOD ALDOA SOX2 PITPNM1 PRR16 GFOD1 LDB2 UHRF1 APOE KIF12 ATAD3B DGCR6L PIF1 JCHAIN PLEK2 MAD2L2 DUOXA1 PFKFB4 GJB6 CADM1 HSPA6 PPP1R14C ITM2A UNC13D VMO1 SLC34A2 PLEKHS1 SLC39A8 WWOX SGCE PCDHAC1 BMP2 NPW CDH16 SEMA3F MFSD12 CDCA4 ANAPC11 ZNF662 FOSL1 GAA S100A14 SULT1C4 MUC5B THSD4 BPIFB1 KLHL14 PDGFD DEPDC1 FAT2 GDA COXFA4L2 A2ML1 SLIT2 SPRR2E VCAN CALML5 CHST6 ZNF668 ACAP3 MTSS1 RECQL4 PCDHA12 UGT1A6 TECR NCLN FOXL1 ALDH4A1 HS3ST3A1 ARMCX3 KRT14 RIN1 SREBF1 ZNF469 ZNF671 PAM PWWP3B ZNF43 AMY1B H2AX LGALS7 AR HEPHL1 SCGB2A1 MBD3 PKMYT1 ABI3BP HELZ2 TMEM250 TFF3 GJB4 S100A2 STAP2 COMP CHAF1B ITGA8 CLIC3 ATP1A2 CCL19 FGA PLCB3 PLA2G2F PKHD1L1 CCNB2 HOXA7 RGS12 OSBP2 STK32C ADSS1 MIF DUSP7 MMP13 C19orf33 AGR3 NAPRT KIFC1 PID1 CDCA5 PTGS2 VSIG10L CTU1 MRM1 CPED1 METTL26 RAD9A S100P PPM1H CCL21 NTS N4BP3 PKP3 BHLHE41 ADRM1 ATG4D ESR1 DGKZ CST6 HRAS ATAD3A MCOLN1 SLPI ECM1 TIMM50 DOT1L HPS3 PRR11 PCDHA6 EPN3 TGM1 CRYM FSCN1 SLC15A2 TENT5B GSTP1 FZD4 HTRA3 GPC1 C9orf152 PPAN SLC2A13 TMEM139 HR GRB7 ADAMTSL4 TEK PIEZO1 ERICH3 GALK1 TBC1D10A ZDHHC12 DST EVPL ZMYND19 IGFBP5 NTRK2 COMTD1 ZNF486 ELAPOR1 CLDN10 IER5 EPN1 COL7A1 SEMA4B APOC1 TFAP2A CDKN2A TMEM134 LDLRAD1 SF3A2 ERP27 CLCA2 SALL1 SDCBP2 TSPO PLCL2 PAMR1 CAVIN2 ANO9 CLMB KIF2C REPS2 PDLIM7 SPHK1 TMEM79 LYNX1 REEP4 LMNA PLEKHN1 ZNF253 TYMP NOTCH1 ALOX15B KRT6B NBEAL2 PTGER2 ITGB4 MED15 MDFI GPX2 TK1 UGT1A3 ITGB6 EMX2 OPLAH ZNF347 IDO1 PROM1 F13A1 ARHGDIA SLC16A3 SLC66A1 ABHD8 LY6K SPRR3 PLAU AMY2A KCNS1 BCL7C STXBP6 MRPS12 NCAPH2 HES6 CDC42EP1 RETN RARRES1 PPARD LGALS7B STC1 ZNF787 HOXD11 ADAM28 MRPL28 ENTREP1 SLURP1 SPRR1B TEDC1 CHN2 SIRT7 TTC22 PITX1 AP2S1 SMTN SFN CEL SH3GL1 FOXM1 IQGAP3 RPS6KB2 SAPCD2 PODXL2 LTF SGCD MUC21 WFDC2 EIF4EBP1 PTGER1 ADCYAP1R1 FAAP100 SFRP1 CLTB NOSTRIN ACSL4 MATK PHLDA2 IGF1 NDNF PPP1R14B CRISP3 C16orf89 GFUS CCDC170 FGB PADI1 DPP4 RRAD PIGR LAMB3 TTLL12 THOP1 PDE8B RFNG CCDC124 CD8B MCM10 CBR3 CAPN13 LCAT CRNN METRNL SCGB1D2 TMEM40 IGFBP6 DNALI1 GREB1 LRRC8A GNA15 SLC5A8 SLC11A1 PCDHA4 CARD14 MFAP3L LARGE2 ADGRF4 KRT75 PRKAR2B GIMAP7 KLK13 GAMT CCL14 FOSB CNTN4 TMEM132C MCM2 SLC4A4 ENPP5 MICALL1 TEN1 CA8 CRYBG2 CSPG4 CSTA RAI2 DDIT4L SLC2A1 C21orf58 NQO2 PPP1R9A SGTA TYRO3 HPR PSRC1 PLCH2 PRR15 NOC4L KRT7 TRH WNT7B NCCRP1 SACK1A SEMA7A CYP4F12 SELE EN1 ACADS PRUNE2 JPH3 CCBE1 MROH6 FMN1 ZNF772 SLCO4A1 MAB21L4 UGT1A10 GJB2 FHL1 SPRR2A MCM5 MACROD1 PKDCC PAK4 ADCK5 SAA4 EPHX3 C1orf74 CDH24 SPATA2L PTN JUP AP5Z1 AKR1C2 SLC25A10 PKP1 FXYD5 ACOT7 SLC26A4 RETREG1 YIF1B ZNF776 PCSK9 IL1R1 KRTDAP ALDH3B2 LRRC17 PIP5K1B SPRR2D ATP13A2 BOP1 DEPTOR TMEM102 PCDH18 ZNF793 TRAPPC5 CGNL1 CC2D1A ESPL1 CCNA1 SEL1L3 LSR ADM CDT1 PGR ZNF91 RGN SPON1 OLFM1 CYP2S1 CCM2 AMN IL20RB FOXE1 CCR2 MMP3 TUBB3 HLA-DOB PDE3A GSDMC PLEC CBLC TRIB3 TCIM ARHGEF4 SORL1 SAMD1 NDOR1 ULK4 PCDHA13 MMP28 TMTC1 VSIG2 CPTP PLK1 CD200 BAD TMEM184A PCDHA11 NECTIN1 BNC1 CAPNS2 PGAM5 PLEKHB1 RHOD PCDHAC2 DYNC2I2 GBP6 CPQ TNS4 LRFN4 RHCG GTSE1 ZBTB17 SPRR1A UBE2C GAS2L1 INKA1 TPX2 GCNT3 CCDC137 DUOX2 MARCO RSPH1 EXOSC4 C4BPA SLC6A20 KRT13 GABRP SERPINE1 MROH1 FAM107A PSCA CDKN2B MYBL2 MIB2 NDUFS8 OIP5 SLITRK4 S100A8 OVOL1 RASD1 CD55 HSPA1B EFNB1 UGT1A8 DNAI4 AMOT SLC40A1 ZFPM1 NDRG1 BRME1 ZNF750 KIFC2 C1QTNF6 PPP1R13L GATA3 AMY1C NHERF1 GJB3 GLYATL2 ANKRD18B LRRN1 IGFL1 GINS2 CAPN12 RELL2 POLD1 ULK1 MYH14 PTCH1 FASN AKAP19 GPS1 GRHL3 EPPK1 RAPGEFL1 ANXA8 CTTNBP2 SFRP4 PLEKHG4 EDNRB KMT5C SKA1 TROAP NFKBIB CASP14 NRCAM CEBPA CA9 HSPA1A DCAF15 SMC1B FRMD8 XRCC3 PCDHA3 AGR2 NCS1 PRR7 PLXNA4 CAPN6 TCEAL7 SVEP1 EMCN RNF126 BCL2L15 HAS3 GPRIN1 MS4A8 HSPB1 SCO2 IRAG2 UGT1A9 SCAND1 UBXN10 P3H2 ALDH7A1 FCGBP TONSL AKR1C3 NHSL1 ALDH3A1 CCNF RAD51 IGSF9 ASPG SLC44A4 UPP1 ZNF385A SACK1G TNNT1 ZNF506 H2AJ CITED4 EPDR1 PIAS4 SPATC1L C19orf25 KRT3 SCUBE2 RIPOR2 REEP6 CENPM CRCT1 PCDHA2 TMEM201 CLDN1 DPM2 ANGPTL4 GSTM5 PEG3 RYR1 BICDL1 CDKN1A S100A3 PCDHA10 ASF1B ALDH1A2 MRPL43 TIMM13 MITF IRF5 COL5A3 MYEOV PLXNA1 ANKRD9 SERPINB13 FAM174C ZNF415 NRARP TACSTD2 JPT1 LAD1 MS4A1 DBNDD1 LSS SPRY1 CALML3 AGPAT2 FGFR3 RRP1 SYNPO2 SPARCL1 KRT5 SPINK7 UBE2S GUCY1A2 GOLGA7B TUBA4A ASRGL1 ANXA8L1 PCDHA1 NDUFS7 SIPA1L3 SYT8 KHK S100A9 C6orf141 DVL1 E2F7 G6PD MRPL12 ADH7 HSD17B1 NELL2 PADI3 GJB1 GIPC1 SCD BAALC PDLIM4 NUDT8 HGS DCN ZNF579 ETFB NOTCH3 DUOXA2 CILP HYAL3 CLEC4E SCGB2A2 UBALD2 NICOL1 ANLN ST6GAL1 SLC27A4 SERPINB5 SDC1 AKR1C1 TP63 UGT1A5 TMEM160 BEX5 CXCL5 DSC3 MT1X OLFML1 EDN3 FASTKD4 C1orf159 AMY1A ITGBL1 ZNF439 BCL2L10 MKNK2 ANK2 E2F2 RBBP8NL RANGAP1 SLC26A6 CXCL12 TNFSF9 GPR15LG MPPED2 NUDT14 CYP4F11 OLFML3 NUDT10 HMGA1 HGD HES4 NMU SLC5A5 TNNI2 ZGPAT S100A7 RPS6KA4 VSTM4 CXCL14 SBSPON TUBB2A FDXR SH2D3A LTB4R SEC14L2 ZNF737 MELTF BNIPL RNF125 IER5L SCGB3A1 IL1RN ERBB4 TOR4A NDP GLIS3 PRODH SYCP2 S1PR5 KALRN SLC7A5 FBF1 MAP7D1 UBE2M LCN2 SLC5A10 SOX17 SAA2 CLIC5 ZG16B ENPP4 NUDT1 BCHE DSG3 INAVA TSPAN8 PGM5 TUBB6 INHBA SACK1H SRRM3 HP TMEM54 SLC51B ATP5F1D CADPS2 HNMT MVD FAM3D C6orf132 ARSI TMEM86B LTB4R2 BANK1 MST1R TSLIG3C FOXA2 LMNB2 EXO1 NDRG4 RTN4R ENDOG LY6D UCHL1 CBX2 ABCB1 TRIM7 DKK2 CYP27C1 KLC3 ZNF569 IVL MAP9 CA10 SLC47A1 SUSD4 ACTN4 PCDHA5 PCDHA8 CELSR3 TBC1D2 KRT6A ECM2 SACK1C CYYR1 PTK6 PAX8 AURKB TMEM47 MEX3D SIX2 SLC6A8 ZNF628 TMPRSS11E SGMS2 F12 PTHLH FGF7 NETO2 MMRN1 HTR2B JOSD2 S100A7A LSM7 ABCA8 AKR1B10 RAET1G TNK2 CYSRT1 NPLOC4 PAK6 CFTR RNASEH2A IQGAP2 KBTBD11 SBSN B3GNT8 MYC PCYT2 HLF TGFBR3 PCDHA9 EDNRA KRT17 UGT1A4 FAM110A ALS2CL UGT1A7 BMPR1B DMKN KRT16 TRIM29 NXPH4 CP ORC1 SULT2B1 CIMIP1 PAQR4 CDH3 MMP1 CIMAP3 WNT7A DAPK3 TRPV4 FZR1 PRSS8 SLC14A1 C1QTNF7 ETV2 SLC60A1 SACK1D ISG15 AHNAK2 LRRC45 ABCG2 HPSE2 PPP2R3B RPL28 TKT ZNF254 CEP170B TMC5 PRSS27 ASB2 FOXA1 KRT4 FOLR1 KLF16 SYT7 HOMER3 LAMA5 HIP1R PCDHA7 MIA GZMK NR3C2 JUN EPHB3 PACSIN3 TMPRSS11D TUB STON2 FABP5 CDH12 RHOV E2F1 ADAT3 MAP2K6 TACR1 CDC20 PPP1CA CCPG1 BMP1 SOX15 FOXA3 CHTF18 MSX1 PNPLA6 MICALL2 ZNF524 NIPAL4 NGB CCL18

Column: mBio.02687-18-st007.xlsx-Table_S7-Unnamed_1
Genes (95): RRP1 TPT1 CCDC124 SCAF1 HSPA1A JUN RPL26 MEX3D SOX2 RPL34 NOVA1 H4C15 RPS25 NUSAP1 GRN DNAH7 RCC2 NSA2 RPS23 RPL10A KPNA2 MEF2C MARK2 EEF1A1 BOP1 THOC6 DDX54 POLR1G SNURF PEG10 ALDOA CDKN2A FSCN1 ESRP2 RPS5 RPS12 PCSK9 PLEC DDX11 ZNF598 NOC4L HSPA1B WRAP53 EIF4G1 FASN RPS27 GRB7 DCN KHSRP SLC3A2 PIWIL4 NQO1 RNASEH2A SAMD4B TRDMT1 RPS6 CCDC86 NSUN5 PELP1 PCDH20 PTBP1 FLNB TOP2A DNMT1 SORBS2 DAZAP1 C1orf35 PCBP4 BRCA1 SNRPB EEF1B2 MKI67 RPL30 ACTN4 EIF2B5 ZNF385A TCOF1 ANG ENO1 MYH9 FLNA HSPB1 H1-10 RRP9 MYEF2 RPL23 RPS13 RBM43 RPS3A AGO2 RPP25 RPL37A ELAVL2 CRYZ RPL31

Column: mBio.02687-18-st003.xls-Table_S3_xls-Unnamed_1
Genes (875): TNNT1 GBP1 TMPRSS11B GTSE1 HHIP PTPRZ1 PLAU C7 VNN2 FOSB CASP14 UHRF1 PCDHA13 TRIM29 SMTN SAPCD2 APOB B3GNT8 IL33 UPP1 NLRP7 PLXNB3 SKA1 ARHGEF19 SACK1C NME5 CALML5 WNT2B BUB1B HS6ST2 CSPG4 CCDC150 TP63 KNL1 RGS7BP UBD SLC4A4 WDR62 INCENP CALN1 SLC2A9 EPHX3 IER5 CYP27C1 CENPO P4HA2 PCDHA1 STON2 CRABP2 PCDHA6 CEP170B FER1L6 SACK1D KRT76 FGF11 RGS22 SEMA4B PPP1R13L DSG1 NOTCH3 FSCN1 DPP6 RELN JPH3 CXCL3 FCER1A ITIH4 CCNB2 ERCC6L ARHGAP23 LMNB2 CDA EFHC2 PIR ZMYND10 PCDHA8 CYP2S1 NECTIN4 GSDMC HSPA6 ZNF676 MYRIP SEC14L5 PCLAF ESRRG GPR157 PLEKHG4 GJB3 HASPIN BRME1 PLXNA1 SPC24 KRT33A UGT1A5 ADA SLC34A2 CLSPN COMP MX1 FAT2 DCC KIF14 SLC16A4 MUC20 MYH14 FAM216B C1QTNF7 GRB7 MCM5 SEMA3E ASPA IQGAP3 PRR11 ALOX15B NQO1 MMP1 PRR29 SULF1 PHLDA2 PITX1 PPP1R14C SGO1 SPEF2 ISG15 UBXN10 PPP1R3C CDHR1 CENPF NEFL LCN2 DACH1 KIF18B STXBP6 HSD17B2 TRIM7 P3H2 KCNG1 UBE2C ENPP3 NPY1R NMNAT2 MPPED2 AKR1C1 CMPK2 SCHIP1 FSIP2 CLDN1 CA9 RAD51 PCDHAC1 SPEG CDKL1 P2RY1 ACOT7 KLHDC7B EREG PCDHA11 NCAPG ESCO2 IL20RB SOSTDC1 THSD4 NMB PIMREG SPC25 KIF23 NGB RPS6KA6 PCDH9 AZGP1 TNIK BPIFB1 EPHA7 MTSS1 MICU3 HELZ2 DDIT4L UNC5D BANK1 SLC44A4 ZNF154 PLEKHG6 KIFC1 FANCI CPA4 FMO2 MIA ABCA10 GRIK2 ELAVL2 SAA4 KRT80 RGS13 ZNF671 FCRL2 CCDC60 ELF4 SPINK7 ARSI PKP1 CHST6 FCGBP TAGLN2 DKK2 TICRR ITGB6 FABP4 KRT34 EIF4EBP1 MCM10 ZNF677 GFOD1 CXCL9 POLE2 ZNF536 PCDH20 MFAP3L USP18 SLC27A2 PCDHA4 KIAA1549L TMEM54 ACADL HERC6 UGT1A7 HAS3 TM4SF1 MROH6 IFI6 CENPI TMEM132A BRIP1 PLA2G4F RSAD2 SOX21 CCSER1 RHEX LIPH DCDC2 RYR1 COL1A1 UGT1A9 CATSPERB CDC42BPG B3GNT5 CEP55 AMPD1 CBX2 POLQ GPSM2 HS6ST3 DNAJC15 DUOX2 KIF4A MDGA1 SUSD4 CIP2A ABLIM2 TK1 UNC5B CIT GDA KIF2C TMEM139 DSC3 GALNT18 PREX2 EMCN IMPA2 TPX2 MMEL1 CFAP70 CYP3A5 RRM2 SCAND3 KCP COL10A1 SEMA3F WNT9A BTNL9 CHN2 GINS2 E2F7 TYMP KRT33B CPED1 MCM4 TREM2 SLC26A9 NECTIN1 EFCAB6 DZIP1L RAD51AP1 CARD14 ETV7 BCL2L10 PACSIN3 SCN2A PPIL6 DCHS2 EVPLL MAL TROAP VEPH1 ANLN ZNF334 RANGAP1 SLC14A1 GPX2 ARHGEF4 MMP13 NUF2 ADH7 HUNK NRXN3 TM4SF19 UGT1A4 GRHL3 CDC25B ACSM3 HPSE2 GINS1 MID1 UCN2 TNFSF10 EXO1 PCDHA9 KRT24 STRIP2 SACK1F MAPK8IP2 SLC6A8 PSMC3IP SLPI CDH24 GPRIN1 ATP2B2 FOXA3 ENPP4 VANGL2 TDRKH IL1RAP ZG16B TEDC2 MCM2 C3 OVOL1 HES2 E2F8 GMNN IRX5 LAMB3 CCNF H3C15 SRRM3 MICALL1 SLC27A6 SERPINB5 RIMS3 CCDC148 ZNF695 SHOC1 CDC45 IFI27 IL19 PLA2G3 PHGDH CIMAP3 FOXM1 S1PR5 UGT2B7 MYBL2 WDHD1 DIRAS2 ATF3 PPP1R9A KCNJ12 CDT1 ASPM ARTN ZNF483 PCDHA12 LIG1 FOXE1 CLSTN2 DNAI4 CRISP3 PTPRT COL7A1 ANK1 UGT1A1 RNASEH2A GPR87 ZNF469 TIMELESS PCDHA3 TNXB HPGD AKAP19 PSMB9 HBZ DQX1 UGT1A8 MS4A8 ADAMTS12 ESPL1 COL17A1 GCLC CCDC152 EPSTI1 SLCO1B3 NUP210 SBSPON CLDN10 HSPB1 KLHL14 FERMT1 YEATS2 CBS SNTN TUBB3 CDH3 CCNE1 MLLT11 DPEP1 SULT1C4 MMP7 NEURL1B FDXR TMEM132C EPPK1 RAD54L PRC1 PKMYT1 CHTF18 SLC6A11 FANCA CDKN2B IGSF9 KLF15 GPR22 SAA2 ADSS1 OLFML2A MCM7 PROM1 HELLS SERPINE1 UCHL1 ABCG2 EPHA3 DNAH7 PDGFD GPC1 HJURP FOXN1 ZYG11A EFNA3 NOS2 SLC5A5 NPL RIMS1 ADAMTS7 CDC25C ATAD2 KRT79 ABCA12 NRIP3 STIL GCNT3 MEDAG POC1A EME1 CECR2 ZNF488 SLCO1B3-SLCO1B7 CHEK1 DIAPH3 FAM162B AKR1C4 FBXO16 SEC14L2 KCNS1 JUP ARHGAP11A CD70 ORC6 AURKB CNTN3 SLC2A1 KIF12 LAMA5 IDO1 GPRIN2 IFIT3 ANKFN1 CHRNA5 GDF15 APOBEC3A TAP1 NTRK2 ADAMTS4 PCDHA7 APOC1 C12orf56 PLOD2 CENPL ZIK1 IL5RA SPAG5 ABCD1 CENPW CRYBG2 SLC6A20 KIF4B SLC1A2 CIMIP1 UBE2S DPP4 CCL4L1 CCL4L2 BUB1 MKI67 SLC16A12 AUNIP FGFR3 BAALC NAP1L2 ZNF540 KBTBD12 CXCL11 OAS3 AP2M1 OIP5 FANCD2 PDE8B SACK1G SLC6A14 RNF212 DNAH6 CCNE2 NRARP RIPK4 ASRGL1 NAALAD2 NXPH4 MS4A1 POU3F1 PAK6 BCL2L15 CFTR PODXL2 RUNDC3B PLEK2 MUC15 E2F1 TGM3 SACK1H IL12RB2 SACK1A EFNB1 IGFL1 CXXC4 TOX3 GRIA4 NLRP2 WDR76 SRD5A3 FYB2 F11R AURKA PROM2 PCDHA10 EFCAB13 TYRO3 TCL1A MMP28 ICAM1 ACKR3 H3C14 ARHGEF38 CHAF1B HPDL CDC6 PRODH FGA HR SLC26A4 SEC16B CTTNBP2 FAM111B PAX6 AKR1C3 C16orf89 SPHK1 ADAMTS2 CDCA3 MCAM GLYATL2 ADAMTS15 ZNF208 DNAH9 LY6K KIF20A CXCL5 BNC1 CDKN3 CCL28 CFAP43 TMEM44 PLK1 ITGA5 CR2 IGF2BP3 CLGN IGSF3 ANGPTL4 TNK2 CDKN1A SHCBP1 RECQL4 FIBIN CLEC2A SCD GABRP NEK2 CDCA8 B3GALT5 MSX1 CLIC5 S100A7 NDC80 DEPTOR LYPD1 OASL ENTPD8 RFC4 JPH2 ADGRF4 ITGA3 ZNF667 ITGB4 TRIP13 MAP7D1 STAP1 GFRA1 CFB TMC7 RACGAP1 HABP2 CAPS ZIC5 ZNF727 IRF6 DTL HBA1 SOX15 HBA2 BIRC5 CDKN2A BATF2 PITX2 KLRG2 CELSR3 FREM2 ABCC5 MELK GPC3 TCN1 CDCA5 NLGN1 DLGAP5 SDC1 BMP1 TAP2 COL5A3 RIC3 SYT7 HAPLN1 ABCA13 APOD CD274 ERP27 GPAT2 PTPRH HNMT IGFBPL1 CNTNAP2 HROB CCL20 TACC2 KLHL35 LTF NCMAP LRRC31 SLC5A8 LAMC2 ZNF367 CNR1 ZNF608 SLCO4A1 FOLH1 RBP1 CRYM MST1R ALDH3A1 HPR MAP3K6 TRIB3 CDC20 GALNT15 STMN1 MELTF SALL4 MIA2 RSPH4A CHAF1A AGR2 ORC1 SPTBN5 CXCL10 IRX2 KRT14 NDRG1 GPR137C FN1 CA8 CYP4F3 KRT17 GBP4 RAPGEFL1 UGT1A6 FGF9 KRT5 POLE WNT7B SLC5A1 RHOV PSMD2 SLC9A3 PLEKHS1 AHNAK2 ATP1A2 ADAM12 FGB DNAH2 TNS4 SCGB2A2 RNF180 SREBF1 COL8A1 INHBA PTHLH CENPN POLD1 TRAIP CDR2L NDNF CFAP91 KIF15 HOXB8 TRIM31 CDH12 TSPAN8 RNF128 TUFT1 SAMD1 TCF19 PKD1L2 GABRQ ZNF626 GRIA2 FOXA1 DEFB4A TYMS TACR1 PRIMA1 CYP27B1 UBE2T PLCH2 JCHAIN DNAH12 EPHB3 GOLGA7B GRIN2D IRX4 UGT1A3 PFKFB4 FCRLA ZWINT CDK1 CCDC85C UGT1A10 HYDIN PTGER2 AKR1C2 JUN P4HA3 OSGIN1 NEURL1 EYA1 GAD1 ATP6V1B1 SOX2 CENPA FOSL1 PAX8 FAM3D PCSK9 COXFA4L2 MT1X CKAP2L CDC25A DMRTA1 PLAG1 G6PD NDRG4 SYCP2 HOXD11 NEFH RNF152 ANO5 C4BPB TRPV3 NCAPH SAA1 ENPP5 AIM2 MYO3A LDLRAD1 FANCC KRT16 SLC26A7 GATA3 MAP7D2 CDCA4 KIF11 CXCL6 TOMM40L RDH16 PIGR SYNGR3 WFDC2 TONSL IFI44L ZFR2 ASF1B PCDHA2 NUSAP1 NKPD1 CDCA2 SFN IL36G EPHB2 STAT1 PAQR4 PCDHA5 ADAM23 CDC42EP1 CACNG4 TTK INA LAMP3 RIBC2 EDN2 HOXB9 KLC3 ELN C3orf52 SMC1B OAS2 MMP3 MEOX2 MMP12 TOP2A
